Paper: PMC9031618
Gene lists read by software from the paper's tables and supplementary files (Rummagene). Names were converted to human gene symbols, whatever the organism studied; row order is not kept.

Column: antioxidants-11-00760.nxml--Gene_Symbol
Caption: by normalization factor (i.e., normalized concentration), which we plotted as the normalized concentration (copies/µL). **Table 1**  Mitochondria Encoded Mitochondrial Gene InformationND1ND4ND6COX1CYTBRpl13a
Genes (5): MT-CO1 MT-CYB MT-ND1 MT-ND6 MT-ND4
